Paper: PMC8757482
Gene lists read by software from the paper's tables and supplementary files (Rummagene). Names were converted to human gene symbols, whatever the organism studied; row order is not kept.

Column: NIHMS1735652-supplement-1.pdf-0-Gene
Caption: breast cancer (q = 4.92 × 10−15 and q = 6.39 × 10−11, respectively) (**Figure S1**)
Genes (7): CD274 CD86 HAVCR2 JAK2 LAG3 PDCD1LG2 TGFB1

Column: nihms-1735652.pdf-0-Gene
Genes (7): CD274 CTLA4 CXCL9 HAVCR2 JAK2 PDCD1LG2 TGFB1

Column: nihms-1735652.pdf-1-Gene
Genes (7): CD274 CD80 CD86 CTLA4 HAVCR2 LAG3 TGFB1
